Paper: PMC11639777
Source: Rummagene, which extracts columns of genes from supplementary tables. Genes are given as human symbols even where the study used another organism, and not in the table's order.

Column: animals-14-03541.nxml-Table_1-Gene
Genes (8): ABCC4, BMX, DENND5B, EEF1B2, GALNT15, GAPDH, NMB, TUBA1B
